Paper: PMC11484904
Source: Rummagene, which extracts columns of genes from supplementary tables. Genes are given as human symbols even where the study used another organism, and not in the table's order.

Column: 41467_2024_Article_53356.nxml-Table_1-Gene; 41467_2024_53356_MOESM4_ESM.xlsx-Table_SXX_-_noa_antigen_sequenc-Supplementary_Data_2_-_Amino_acid_sequences_of_the_22_most_prevalent_new-onset_autoantibodies
Genes (22): ANO2, AQP4, C6orf141, CALU, CCDC63, FABP3, IFNA6, KIF15, LARP1, MTG2, MYO16, NBEAL2, NEDD8, NPC1, ORC2, PCYT1B, PTPRZ1, SIGLECL1, SNURF, TPO, TRIM63, ZNF688

Column: 41467_2024_53356_MOESM3_ESM.xlsx-Table_S2-Unnamed_2
Genes (315): A1BG, ABCA1, ABCA3, ABCA7, ABHD12, ACCSL, ACE2, ACSS1, ACTL6A, ACYP1, ADAMTS13, ADAMTS2, ADGRA1, ADRA2B, AFAP1, AFAP1L1, AFM, AFTPH, AGT, AGTR1, AHDC1, AKT2, AKT3, ALDH2, ALX3, ANKLE1, ANO2, ANXA2, AP3B2, AP5S1, APMAP, APOA1, APOH, AQP4, ARHGEF35, ASIP, ATG9B, ATRAID, AXL, AZGP1, BBLN, BCKDHA, BOLA1, BSND, BTF3L4, C6orf141, CA5A, CALU, CAMKK2, CAPRIN2, CAPSL, CATSPER4, CBLIF, CCDC63, CCDC7, CCN2, CCNI, CCR2, CCRL2, CD3E, CD7, CDC42EP5, CDH2, CDKN2A, CEBPA, CEND1, CEP15, CFHR1, CFHR2, CFTR, CGREF1, CHGA, CHRM1, CHTF18, CLDN2, CLEC4M, COL4A5, CREG1, CRYGN, CSF2, CUL7, DACT3, DAG1, DBNDD2, DCD, DCST1, DDN, DDR1, DMRTA1, DNAAF6, DNMT3B, DPP7, DRD5, DSPP, DXO, DYDC1, E2F5, EMILIN2, ENPP6, EPHA4, EPHB1, F2, FABP3, FAM219A, FBXW8, FCER1A, FCMR, FCRLA, FERRY3, FFAR4, FIG4, FILIP1L, FOXD4L1, FOXN3, FREM1, FXYD2, GABRE, GAD2, GCM2, GDPD4, GIN1, GJD4, GP6, GPR37, GPR50, GRIN1, GRIN2A, GRIN2C, GRIN2D, GRIN3A, GUCA2A, H4C1, HAAO, HDAC6, HIF3A, HMGB1, HP, HSPA4L, IFIH1, IFNA1, IFNA10, IFNA14, IFNA17, IFNA2, IFNA21, IFNA4, IFNA5, IFNA6, IFNA8, IFNB1, IFNE, IFNG, IFNK, IFNL2, IFNL3, IFNW1, IGHMBP2, IL15, IL17F, IL21R, IL22, IL2RA, IL31, IL6, IL6ST, INO80, ISLR2, KAT14, KAZALD1, KCNK5, KCTD20, KIAA1614, KIF15, KIF4A, KLHL41, KRABD2, LAIR1, LARP1, LBX2, LIN37, LONRF3, LRRN4CL, LYZ, MAGEC2, MAP3K13, MCF2L, MEAK7, METTL5, MINDY4, MMP23B, MNX1, MRPL3, MRPS24, MSI2, MTG2, MYBPH, MYCBPAP, MYO16, NANOG, NAPG, NBEAL2, NEDD8, NEK8, NFIC, NLGN1, NLGN3, NOP16, NPC1, NRBF2, NUP37, OCM, OCM2, OLFM1, OPTC, OR2K2, ORC2, P3H4, PAAF1, PCYT1B, PDGFC, PDIA2, PERM1, PF4, PHLDB1, PHOX2B, PHYHD1, PIGZ, PIK3R2, PIP4K2B, PIR, PLEKHA2, PNMA5, POLR1F, POM121C, PPIH, PPP3CA, PRICKLE1, PRKD3, PRR11, PRR23B, PRR3, PRR4, PRSS33, PSMB11, PTPN21, PTPRS, PTPRZ1, PVALB, REM2, RETN, RIPPLY3, RO60, ROBO4, RRN3, RUFY2, S100A3, SACK1C, SACK1E, SCAF11, SCN10A, SCN2B, SERTAD1, SIGLEC14, SIGLECL1, SLC20A2, SLC9A7, SLCO1B3, SMAD2, SMNDC1, SMURF1, SNAP91, SNAPC2, SNURF, SNX13, SPATA12, SPATS1, SPMIP4, SPRED2, STK10, STX1A, SV2C, TAF1C, TBP, TDO2, TFCP2, TFE3, TGM5, TMEM150B, TMEM250, TNF, TNFRSF14, TPO, TRIM21, TRIM63, TRIM64, TSC1, TSR3, TTC17, TTC31, TUBGCP6, TUSC1, ULBP1, UPK2, WFDC3, XAB2, ZC3H12C, ZFHX3, ZKSCAN7, ZNF397, ZNF416, ZNF669, ZNF688, ZNF696, ZNF775, ZRANB2

Column: 41467_2024_53356_MOESM5_ESM.xlsx-Table_S3-Supplementary_Data_3_-_Peptide_antigens_for_eptitope_mapping
Genes (8): ANO2, CALU, CCDC63, IFNA6, NPC1, SNURF, TPO, TRIM63
